Paper: PMC7837992
Gene lists read by software from the paper's tables and supplementary files (Rummagene). Names were converted to human gene symbols, whatever the organism studied; row order is not kept.

Column: medi-100-e24135.nxml--S100_family
Caption: the S100 family members in different risk factors. As shown in Tables 3 and **4**  The differential expression and effect of S100 members in liver cancer patients with hepatitis virus exposureS100A1S100A2S100A3S100A4S100A5S100A6S100A7S100A7AS100A8S100A9S100A10S100A11S100A12S100A13S100A14S100A16S100BS100GS100PS100Z
Genes (20): S100A10, S100A7A, S100A1, S100A11, S100A13, S100A4, S100Z, S100G, S100A9, S100A5, S100A2, S100A7, S100B, S100A3, S100A16, S100A8, S100A14, S100P, S100A12, S100A6
